Paper: PMC11088018
Gene lists read by software from the paper's tables and supplementary files (Rummagene). Names were converted to human gene symbols, whatever the organism studied; row order is not kept.

Column: 13027_2024_Article_584.nxml-Table_1-Gene_name
Genes (6): CSK PTPN6 LCP2 PLCG1 MAP3K14 MAP3K7

Column: 13027_2024_Article_584.nxml-Table_2-Gene
Genes (7): HBZ LCP2 MAP3K7 CSK PTPN6 PLCG1 MAP3K14
